Source: Rummagene, which extracts columns of genes from supplementary tables. Genes are given as human symbols even where the study used another organism, and not in the table's order.

Genes (80): ARPC2, POLR1C, GLIPR2, VPS11, ITPR1, SSH1, MACF1, TMOD2, PPP1R3A, GNAI1, PLEC, MYH11, ITPR3, GNA11, DSG2, SSRP1, MOXD1, RFC1, MYH14, MYO5C, TOP2A, PLIN2, PPP1R12B, EFHD2, EFR3A, MYO6, MYO5B, GNAQ, MYO5A, PCM1, FLII, SDC2, CALM1, ITPR2, GPC6, TEAD1, ANLN, CPSF4, BANF1, EFHD1, CALD1, DBNL, LUZP1, NEXN, MIB1, TPM2, TPRN, PIK3R2, LZTS3, IPO8, AIMP2, SPECC1, TMOD1, RBM5, RALY, DDX18, GNAZ, STOM, DAPK1, EMP2, NOC3L, MYO1E, DAPK3, MFGE8, WDR1, REV1, RRAGC, RCC2, RAB1B, PKP2, RBM28, PKP4, DIS3, LACTB, CRACD, MYL6B, GPC3, LMO7, CUL2, PSIP1
Column: ppat.1011305.s007.docx-0-Protein
Caption: and analyzed the proteins by mass spectrometry coupled with bioinformatics methods (Figs 1A and **S1A**)  Proteins pulled down by NS1 and Flag-NS1.(DOCX)  Click here for additional data file

Paper: PMC10146569
